Gene lists read by software from the paper's tables and supplementary files (Rummagene). Names were converted to human gene symbols, whatever the organism studied; row order is not kept.

Genes (2148): DNM2 TNFRSF21 HM13 IFT52 NEIL1 RGS9 POLR1A TEPSIN MBOAT2 POU2AF1 CD84 FUBP3 WDR37 CCDC150 RHOT1 DENND1B EFR3A DDX31 CNOT8 ERCC3 GPR107 CD14 CHD1L LGMN ELMOD3 SLC35H1 MTAP MRPL22 DPYD CEP85L SAP30L RARRES1 FGD3 MPDU1 NUP133 VPS35L MAPKAPK2 CNPY3 ATP5PO LTN1 CCDC66 TBC1D7 DGKA SLC38A10 ZNF688 HSPB1 CSGALNACT2 PRCC GCNT2 DYNLT1 ZNF318 NELFE NIPA2 OTUD3 A4GALT LDLRAD4 NUMA1 SERAC1 PPP2R5A TRIM21 SAR1B NRP2 RTL6 NOS3 CLN6 TRIM22 SLC18A1 BPGM B4GALT5 ATXN3 TRA2A ABR SUN1 RPRD1A DFFB ISCU MANEA ARRB1 TECPR1 PTP4A2 PDCL3 DOCK5 ATG3 NAPSA IKBKE ING5 ELMO2 AMPD3 GNAI2 SARM1 TAF1D RIPK1 TMEM129 LPL METTL25 ZC3H12D MAPKAPK5 CCAR2 C10orf143 ASB13 VPS26C RMDN1 SLC30A1 ZFP30 TLK1 CHST2 PAPSS1 ENG SLC15A2 QDPR TNRC6C PRDX5 SH3BP5 DNAJC3 C6orf62 LASP1 POLR1C MKNK2 NOP56 HTT TAPT1 SERPINB6 IKZF1 HPS3 FAM89A SAP30BP RPL32 MAP2K3 SLCO3A1 NAP1L4 PGGT1B PARVB RTCA SLC30A6 ARHGEF10L TEX2 RASGRP1 ATF6B S100A4 GET1 SLC26A6 TCP1 MRPS23 PDP1 BUD23 RGS18 PPCS RUVBL2 SERPING1 ZC3HAV1 EIF2AK1 ITPR3 CLEC17A SPART DHX38 PHB1 FLII VPS53 TRIP12 DHX16 CHD6 NSL1 NRIP1 SAMHD1 PIK3C2B CYP2U1 DONSON RRBP1 TUT7 AKNA SFMBT2 CALCOCO1 ATP6V1G1 ZDHHC6 SH3BP4 TMTC3 VPS8 DMTF1 RUNX3 TNFAIP3 AAMP WDR43 PDPR RAB4A WDR3 CSRNP1 RXRA OXR1 OGFOD1 NOTCH2 ANKRD10 LHFPL2 ST3GAL2 PACS1 KIF1A PFKFB3 RICTOR IRF8 SMAD3 ATP11A SEPTIN1 NOL9 SKI HDAC4 NEDD1 ERGIC3 MACROH2A1 RPL23 SMPD1 RNF41 CLASP2 CSK ARHGAP18 TMEM97 TRAPPC13 ADCY7 ZNF622 IL6ST ANKIB1 DNAJB1 BTD SH2B1 CRIM1 CTNS CCDC93 KCTD13 PRCP ISG15 MRC1 EIF3F MED7 KCNA3 PARN DDX11 ECI2 NINJ1 AUH IKZF5 AGPAT5 KDM5B SLC25A13 PLA2G4A CDR2 PRKAR2B LNPEP HDAC3 LRCH1 PRKCH POLR3E POLB HNRNPDL SCP2 POC1B DHX37 RPAP3 SLC9A1 TUBGCP2 RRP1 PHACTR1 SNTB1 ITGB8 KLHL36 LIG1 IRF2 WDR41 ZNF292 ADISSP OCIAD2 CEP43 PAMR1 VCAN NOPCHAP1 MAF RBM26 ATP5F1C MON1B B3GAT3 ULK2 PLVAP PTGER4 PPP4C EHBP1L1 ATF3 ELOVL5 CASD1 CCDC167 TPMT ERAP2 SMIM7 ARL6IP1 LCP1 FOXJ2 NARF PLEKHH1 LRRC8D RNASEK ATG16L2 LMBR1L SLC37A3 SMIM19 CD58 CDC123 RGS3 OTULINL GPS1 URI1 PCNX1 MIB1 CD2AP ANO6 MRPL15 CISH ZAP70 PSMD2 SAMD3 USP38 NRDE2 GPX3 ST3GAL1 MZB1 COLGALT1 TGS1 IDH3A SLC16A7 ZC3H13 PRKAG2 GOLGA7 CATSPERG HLTF HINT1 PSMA6 EXOC8 TMED3 BTN2A2 ETS2 HSD17B12 JADE2 PLEKHA8 UBQLN4 PCDHGA4 RABEP1 TTC38 CREBBP EXOC4 TTYH2 CD6 SRXN1 DUSP3 MTMR3 CYB5B MAPK1 DERL1 RFWD3 CLEC5A KIZ NLRC3 CCR1 QTGAL TNIP1 PLA2G7 KPNA6 TBC1D2B CD5 YIF1A ADSL INPPL1 S100A12 UFM1 SPTLC1 SLC30A4 PPP1R10 TOP3A VPS36 CAMTA2 XPO6 PHC3 B3GALNT1 NUP188 CEP152 LETM1 MOB3C PRMT7 UBE2B DUSP6 RHOH SBK1 FBXL5 ELOVL1 RBM38 DOP1B KNOP1 LZIC TRIB2 AFG2B SBF1 FGD2 FADS1 RNMT PRKCQ EMC10 ZNF792 TIGAR DHX33 DIPK1A SLC5A10 ADORA3 TRAM2 TTLL12 SRSF4 NUDT18 FAM111A NR1H2 NUP98 PXYLP1 TNS3 TPP1 DCAF1 IMP4 CHID1 MARCHF10 NFX1 WRAP73 ZBTB41 PNISR TSPAN13 ARV1 SLC4A7 RER1 FBXO28 CAMSAP2 DDRGK1 TSC1 COX7C SLC61A1 RGCC ZBTB40 MORF4L1 MSH2 DPYSL2 ARL4C RBPJ PDCD5 RAB31 RPL22 METTL14 CRAT FDFT1 MED25 RBM28 IRF7 STX3 PPRC1 NCOR2 YIPF3 CREB3 BCAT2 NCK2 FCMR ADAP1 INTS8 NFKBIB CUX1 GPR35 SPNS1 S100A11 STK40 LIN7C VRK3 WIPI2 ZFP90 SLC48A1 ACCS CAPN2 ABCC1 CMTM3 LRRC47 WASHC5 MKNK1 ATP8B2 COG3 TMEM184C POC1A RCHY1 SLAMF7 ABLIM3 OLR1 ACAD9 LMTK2 PHKG2 NIT2 SLC11A1 NECAP2 CRY2 STK11IP MUS81 ADGRG5 UNC93B1 ARL5B NUDT15 STX8 SBNO1 SYTL3 MDN1 IRF5 ARRB2 HECTD1 MTPN PPME1 ERMARD PRKD2 ZBTB17 SLC9B2 ADGRG6 SEPTIN3 UCP2 HERC2 REX1BD PPP1R9B NEDD9 PARP12 RAC2 ZNF598 CHST10 WDR1 TKFC NUP210 LANCL2 PPIH ATP6V1B2 POLR2G ICAM2 KDM3A AMBRA1 GDF9 EPN1 TRMT2A TRIM66 CTNNA1 PIGV PTBP3 SH3GLB2 NCKAP1L GOLGA5 MGAT1 SLC5A6 ITFG1 TNK2 SGK1 DUSP16 SEL1L ST3GAL5 PTPRE RAB27A KHK CD302 INPP5D LIPA MRPS9 PACSIN2 DENND4B ARAP1 WIPI1 AKR1A1 CHMP2B ARPC1B HIVEP2 CCDC82 RCBTB2 FOXK1 S100A6 ECHDC1 FMNL1 BSCL2 RIN2 VAV2 KCNK6 SNX24 MRPL9 WDR70 ATP8A1 MYO9B CD300C METTL25B THBS2 ZNF18 EEF2K MMUT PSMD11 C14orf119 NAGA CMPK2 ALKBH1 SERPINI1 GGA1 CTDNEP1 SRPRB B3GNT3 NF2 GSN TMEM131L TMEM62 SLC25A28 FNBP4 PRKCB MDH2 MVP FRMD4B GRK2 CDK5RAP3 RABIF COX7A2L B3GLCT LUC7L OXSR1 CAB39L SYNJ1 SNF8 PANX1 OXNAD1 MTG1 CD2 MED27 SMC6 PLAC9 KIF21B DNTTIP2 SERPINB9 STAT1 MX1 POR MBD4 DDOST LSM14B USP12 ZC3H7B SELENOH SNX29 CCT6A IWS1 ADGRG1 FKBP5 SLAMF6 GALNS GTF3C1 ELP1 SPOCK2 COMMD8 DERA GIT2 TBC1D13 SH3GLB1 VAV3 PLEKHM1 IQGAP2 MDC1 DCPH1 RAB7B POLR1D UFSP2 REPS1 SNRNP48 PABPC4 HNRNPA2B1 IKZF3 USP10 C4BPB CAMLG ANTXR2 C1orf74 ATIC ATXN2L ITGAM CRYL1 TRIM4 ELP3 WDFY2 ZNF687 KIF1C CYTH1 CAPN10 NABP1 PARP8 SIGMAR1 RNF166 PSMB10 DTX2 ROCK2 MRPL4 PGD PTPRC SKIL UBL5 TEC ANXA6 DHCR24 RUFY3 D2HGDH DPP3 CNNM3 TNFAIP6 FBXO21 MTR PTPN7 VPS16 ABCG4 MAP4K1 METTL6 MAN2C1 POLR1G MTNAP1 LDB1 RING1 NUP54 ZBTB32 CSF1R RAC1 ACSF2 CSNK2A2 TCP11L2 ARID5A WDR76 THOC1 DENND11 POT1 LPIN1 UBE3C KYNU TUBB2B PRXL2A TRANK1 DCP1A LZTS1 SLC30A7 PAG1 KCNAB2 NSD2 AP1M1 SPECC1 KCTD7 SCAMP4 ZYX ZNF831 CD53 EXOSC2 FGG SLC36A1 OSBPL1A LEMD2 GZMA GNL2 HS6ST1 GATAD2B HS1BP3 MTHFR PHTF1 BHLHE40 CLCN6 HERC1 KATNAL1 ASH1L IQCE FAM20A GYPC FAM53B DDX20 SCARF1 RAB11B TMCO6 PARP1 PRP4K PTAR1 FAM111B GTPBP2 SEMA4F ZUP1 PPP3CA RPAIN DPH5 DENND4A RNF216 CHKA VPS37C GIMAP4 MTRF1L TLR4 TTC9C AZI2 PAK1IP1 RDH14 RCC2 TSPAN11 PRRC1 NFRKB FADD CD79B CPOX COG7 TMX1 PAFAH2 IRAK3 BMP2K PREX1 SNRPA DNAJB6 ST6GAL1 HLCS SUCLA2 PDIA6 DDX56 USP39 SIN3A PIP5K1C CDCA7L ITFG2 SSH1 RETREG1 MED13L SH3TC1 OXCT1 XRCC1 C1QC GTF3C3 AACS RELA PFN1 ANKLE2 PLCD1 ZC3H3 KIN CERS5 FAM110A RNF149 APLP2 ZXDC ZNF570 CCAR1 HNRNPH3 VDR MRPS12 TESPA1 DDX6 SLC7A11 PLBD2 ENPP1 TAX1BP3 KLF11 PPP4R1 ABHD12 IL7R TMEM214 PANK4 IL12RB2 TNRC18 TMEM94 CMPK1 YBX3 AHI1 CXCL8 TSC22D1 PRKCA FYCO1 NEMP2 DIS3 CD96 OGFRL1 OTULIN TLE3 VPS52 METTL1 SDF2 FPGS MIS12 GHSR TMA7 AAR2 GRK3 KDM5A ACTR1B CD3D OPA1 SAXO6 NDE1 DEF8 LRBA FBXO32 N4BP2 CFDP1 MALT1 FOXO1 NUP214 ARHGAP12 LRRC8C ADAM15 MPV17L2 RUBCNL CLOCK GNAL PPM1F CYCS NAMPT IL17B RNF135 PIK3R5 KMO SLF1 CBL RAB10 ATF6 MXD1 BUB3 TRAPPC12 HELZ SEC62 TBC1D9 EIF3D SEPTIN8 GLE1 KLHL5 MDM4 HPS5 ATG2B USP16 CAST NR3C1 PEX6 PPP1R12C MFN2 CWC22 PARP4 CEP295 CDK14 EIF4E2 PANK2 RCN2 GIMAP8 ACO1 PELP1 MTFR1L TCOF1 CRELD2 PRKAA1 NR2C1 SETX ACP5 CPQ EHMT2 TTC3 NCOA1 TBC1D1 ACE ADAMTSL4 EDEM2 SH2D2A CERK IFI44L ANKRD11 CERS4 CD40 CHLSN PPM1K STX7 MAD1L1 FOXS1 MED24 FBXO9 MAML2 COPS4 UBE2NL CUL5 HSD3B7 RFLNB COX20 SGPL1 ATPAF1 PRIM2 MMP9 ZDHHC20 INTS6 DHRS3 ECE1 SLC25A17 USP7 TPST1 MRC2 SYK SMIM14 SMURF1 EPM2AIP1 DCP2 PGM3 RPIA MYLIP UGDH WASHC4 PGM2 LY9 GLUL PHF11 SNX9 TMBIM6 FAM217B NMUR1 ZHX2 DRG2 GPBP1L1 TAF5L ENOPH1 GID8 SCYL1 ZNF202 KSR1 VPS25 OSM FAM91A1 ISG20L2 POLD3 ADAMTS10 PID1 RINL BANP REEP4 CCDC25 STK4 ADAM28 CRYBG1 PEPD ACER3 BCAR3 CTDSPL2 COASY DPH2 PHF19 CUL4A SHARPIN NCF4 WFS1 DDB1 SLC39A1 CTSH HSBP1 SOD2 MRTFA DLGAP1 SSBP4 ERAP1 ARHGEF16 MANBA KARS1 GSTA4 TNS1 PSTPIP1 EEA1 NELFA TOR1AIP1 C3orf38 PDE3B TFIP11 TADA2A PNPLA2 KDSR SLC6A6 FBXO48 ENDOV TSPO ASCC1 WDR91 LPIN2 NSMAF PIP5K1A NDUFA2 MOV10 RHOB RUSF1 ADAT1 CYLD CANT1 ERH SNX27 SENP7 PCED1A CCR7 MAD2L2 GNPTAB C2CD5 BAHD1 TMEM127 CXXC5 SLC12A4 ADA2 NMI SLC1A4 ADNP2 ACRBP ABI1 SPTAN1 BRAF MIIP GMFG SERHL2 PPBP IVD HMCES CDIPT CPT1A ARHGAP21 RNASE4 TMEM134 ICOS ACAT1 TOLLIP ZNF146 CST3 ZNF512B APMAP RHBDF2 MPHOSPH8 SLC22A17 PIGT GCC1 ABCB10 SZT2 CAPN1 LLGL1 PDGFB TMED7 PLOD1 C11orf68 PDK1 EFL1 CD163 RPS6KC1 LIG3 COMMD2 GGNBP2 NOL10 IGF2R IFI44 FOXRED2 ARL14EP RMND5B KLHL8 ABCF1 GLB1 CTNNBL1 WHR1 ORAI2 CHST11 YTHDC2 ATP10D C17orf75 ZNHIT6 TNFRSF1A CTSL FEN1 GPC1 CSF2RB ATP2B4 GCNT4 LCP2 CDC14A UBE2J1 ESD SDCCAG8 LARP4 TRIM68 SLC26A2 ANO9 IFNGR2 RXRB PSMA7 ABHD2 OR51E1 TGFBI BICD2 SELENOI STARD4 GEMIN4 IRF3 LEPROTL1 ATXN10 TMEM39A CILK1 ERC1 WARS1 PLCG1 TP53INP1 CCDC61 PUS1 ZNF48 PACC1 POGLUT1 RALGAPB SDF4 NLRX1 FMO4 ETV6 GPAT4 EIF2AK3 ACOX3 TES APAF1 UVSSA RNF103 BROX ALDH7A1 CTSC ZNF567 LDAF1 USP19 DPY19L3 PYM1 CCDC69 KCTD12 MRPL18 FAM8A1 THUMPD2 NFKB2 CLCC1 ITGB5 CRAMP1 TMEM248 C18orf21 SMPDL3A GIGYF2 GOT2 SP110 GAB2 UBC CLASP1 C6orf89 ECHS1 C2CD3 NUBP2 SNRNP70 WTAP SPP1 RBL2 SELENOP ZFTRAF1 PAN3 RRP15 ZDHHC4 RFC3 APOE HMBS CHCHD4 NCF2 SORL1 MXD4 DFFA LRRFIP2 ITGA6 GABPB1 SLC43A2 CC2D1B EAPP COMMD9 SGF29 GCLM KDM2A CYFIP2 CABLES2 MRS2 COIL MAVS IMPA1 CCDC50 RPA1 TRAF6 RIDA CYB5R3 IGF1 SNU13 GORASP2 DENND5A CCR9 GOLM1 RIF1 SNX8 FADS3 SLC33A2 ADRM1 SMARCAL1 DIP2B GLIPR2 CYP1B1 CBX5 MRTO4 ZNF184 GABARAPL1 POLR3D INTS1 CCDC149 TSC2 TMEM254 VPS37B SLC35D1 ARID1B RALB GEMIN5 HPSE P2RX4 CYB5R4 CAD MAN2A1 SAMD9 RPS18 GIPR SMAD5 SNX10 PEA15 ATL3 LMAN2L HP1BP3 SLC66A3 EFCAB14 SLC12A9 SPAG9 VPS13D GLMN FERRY3 ABRAXAS2 FAM117A RPL7L1 FBXL17 EYA3 NAV3 ZFP28 RASGRP3 PLEKHA1 CCL22 KIAA0930 FOSL2 FAM20B FCRLA FNIP1 FOXN3 VARS2 TMEM156 BLOC1S4 ALAS1 CYB561A3 QPCT STRIP1 TP53I13 LY86 ARL1 SPPL2A SNX4 ZMIZ1 GABBR1 SLK TM9SF3 ABHD17C GRAMD1A ATP6V1A DENND3 RABEP2 STX1A ACSS1 IFIH1 ASNS ITCH RPS25 TNFSF13B PRPF40A USF1 ACAP1 LMNB1 BRWD1 TBC1D20 RTF2 WDR11 UCK1 SH3BP2 CBX6 ABTB3 DPY19L1 CDK8 DNAAF5 TRAPPC9 UBE2D4 ITGB7 MMP19 LRRC41 C5orf22 LAPTM4A NCOA2 TRA2B PLA2G4B APIP CCT8 WDR36 MAP3K11 NIN SRRT TRPS1 TNPO1 CSNK1A1 SIK3 ARHGAP24 FOLR1 FN1 VPS18 AKAP10 BLK ZRANB1 RPS11 REEP3 DOCK10 PMPCB BCL9L SLC26A11 GNS CRTAM C5orf24 SPCS1 DNASE2 BACH1 BLTP1 CXCL2 PER1 ECPAS NISCH CWF19L2 TRDMT1 TP53I11 BPHL ZEB2 SCMH1 NEU1 MCCC2 DESI2 LAP3 ENPP4 SCAMP2 TMEM50B NUDT3 TYK2 SLC67A2 NVL EMILIN2 IRS2 PIGK NPC1 GPR137B IPO5 ADSS2 FAM120B PRKACB LEMD3 SLC4A11 RNF123 PLA1A HEBP1 TOP2A SYF2 PMEPA1 CRTC2 TMEM63A THAP3 WDFY4 OPRM1 ZNF683 FUT8 CIAO3 RBM17 UBD SEPTIN7 UBFD1 THBS1 PDLIM1 STAM2 HERC4 CTSZ MYBL2 RFC1 PGAM5 TTC17 HADHB NFKBIE YPEL3 PSKH1 TESK2 SUPT4H1 SLC35B3 TESC ANKRA2 RIOK1 SSR1 KIF3B APPL2 CUTC YPEL2 TMEM14A COMMD10 IL1R2 ELAC2 SOAT1 STEAP3 DYNC1LI1 PPP4R3A SERINC1 ACSS2 PIK3R1 MRPS33 GSAP CCDC88C SCAND1 WFDC1 FBRSL1 DRAM2 CD81 RLIG1 PPOX CMTR1 SLC8B1 SMPDL3B MAP3K7 PRKAR2A RALGPS2 ASAH1 ARFIP1 PDE8A MRPL13 SETDB2 CCR6 NHERF1 GUCD1 ABLIM1 IDO1 NCF1 EPG5 BABAM1 KLF13 TRIM33 KDM4B CHML DBNL TAGAP PITPNM1 ACAP2 NFE2L1 CMTM7 THAP5 GFPT1 VPS39 ASAP1 TNIK KYAT3 DNAJB12 GAK RNF4 EMP1 PAQR8 SREK1 TMC6 GATA3 SUMF1 CRACDL SEMA4D SRP9 WWP2 TMEM154 GOLM2 PIGL EBNA1BP2 UST JAZF1 MTMR12 EIF2B4 BPTF CCL5 ARHGAP26 ARHGAP27 IL6R ZBTB37 DOK2 PLXNC1 MROH1 GALC STING1 NAT10 ENTPD4 DAGLB WDFY1 SEC31A USP1 NAAA FAR1 PLXND1 GAR1 GRB2 ZNF672 DHX40 TIRAP TMF1 GRWD1 ABCD3 ALG12 NDST1 ALDH4A1 PDS5B VCL DAPK1 HELQ CNN2 KLHL28 UBA3 UGGT1 XPO7 CD38 CYTH4 ZNF609 SREBF2 IER5 UMPS PLEC RASGRP2 ABL2 RELL1 APBB1 KCTD3 CYBA ARAP2 AVL9 SLC35F6 CLU RAP2A TGFBRAP1 DHX29 SELENOS EWSR1 FAF2 POMGNT1 ZNHIT3 ICE2 BAG1 IFT46 TSEN15 PXN NKAPD1 STARD3NL WDR53 THG1L PITRM1 DENND6B RPAP2 NSD1 NUB1 BORCS6 OTUB1 MRRF RAB1B CC2D1A RPS9 ARL8A OSBPL7 NFATC2IP KCTD20 GTF3A VEGFA PDXK ARHGAP31 SCPEP1 UBE3B RHEX MIMS2 AKAP7 GINM1 ETV3 NAA25 INSIG1 AMBN FBXO42 CYRIA IL10 RRP12 MTMR9 PCGF3 ODR4 RPL27A CHD7 TBL3 AFF1 FUOM CIZ1 PI4KB PPTC7 CYTH3 VAPB PCNX3 EXOC7 MRPL45 TAMALIN WASHC3 COMMD6 TIGD2 PREPL SEPTIN9 BANK1 RBM19 BIN1 SCAF1 CRELD1 TM2D2 ZNF207 PLAGL2 UNC13D C9orf78 RPUSD4 GLTP NRP1 HEATR5B CCDC47 TUBB NANS LGALS3BP DAXX EPB41L2 NLRC5 MSR1 TMEM128 THEMIS2 ABCD4 VPS11 ATP13A2 DTX4 FCRL1 CBLB SEPTIN11 RCBTB1 CD8A CACUL1 GGH HDAC7 IREB2 SLC37A2 PSAP ANKRD27 TNFAIP8 FBXO3 TRMT10B WDR26 GALNT7 POLK SERINC3 TMEM163 LRRC58 TTF2 DOCK4 ARSG NRBP1 FBXL12 SDHB UQCC3 RALBP1 ATG4C F13A1 TRIM47 SCML4 UBASH3A SLC6A3 TRMT1L TOMM34 GHITM IL4R RRM1 HSD17B7 ITPK1 KIFC2 ATP6V0A1 BPNT2 RUNX1 FASTK PPIF MIEN1 PHYKPL IQSEC1 OGDH EZR RAB3GAP1 DBT EVL NELFCD RFTN1 UBTF CCL2 STIM2 MINK1 GMPS PIK3C3 ZNF16 PDE1B EXOSC4 PTK2 ENO1 AHR MCUR1 MED9 GLO1 GEMIN7 CTNND1 TBC1D5 DBNDD2 PHF10 NIPSNAP2 CEMIP2 OSER1 SLC15A3 SLC7A5 ASRGL1 TMEM106B ARHGAP30 NME6 TWSG1 AKAP3 USP40 NADK2 RBM15B SOCS4 TESK1 XYLT1 IST1 SMG9 ACSL5 GAA PFKP FASTKD2 MRPL39 EP400 PPP1R11 TRIOBP MLF2 FAH ZZEF1 PRSS12 POLR1F PLEKHO1 CLEC7A MFAP3 HILPDA TNRC6B MEF2D WDTC1 METTL17 P3H1 TTC7A TLE1 XRN1 LRPAP1 PLEKHM2 CAMKK2 BACH2 FCRL3 TXNDC15 ABCC10 RAB32 NRBP2 SKP1 WHRN ZFP36L2 CTSF HERC6 STIM1 TAF6L SMIM15 LAMTOR1 XYLT2 GDE1 IL10RB ITGB2 HSDL1 ACVRL1 INPP4B PSMF1 TMEM181 FAM204A TRAF3IP2 ATP5PB TMEM220 SESN3 TRIM26 TSEN2 RALGAPA2 GPATCH1 MFSD11 RMC1 SPTLC2 KLRD1 CFAP20 EAF1 THAP12 TMEM126B DHRS7B TCERG1 PUS7L H1-3 SSBP1 RUFY2 FCRL4 HECTD4 MCM6 PRPF19 METRNL CENPM TRMO SLTM USPL1 MKLN1 SACS DHX8 VWA5A IRF2BP2 TCF4 BCKDK NET1 SUSD6 QKI FRMD8 G3BP1 COG1 GPAA1 MAP4K2 UCHL5 ASPDH CDK5RAP2 OLA1 RAPGEF1 ELP5 LPGAT1 SDE2 SPARC CCDC24 UBXN8 EEF1D EPAS1 SVIL WSB1 CEP120 STK25 GALNT10 RO60 EPRS1 SLC25A3 SLC39A14 ADAR MREG NAPA ESYT2 PTDSS1 LRRC59 SEC61B LMAN1 FNTA PECAM1 CPM PBXIP1 AGPAT3 CCL4 FAM149B1 SRI GABPA MTRR CARMIL2 PRRG4 BRAP CCNT2 DHX34 TSN TMEM222 DUSP28 LRMDA EEF1A1 TK2 DDX5 CLP1 NAXD ALDH3A2 UGCG MMD ASB1 IDH1 ABCG2 TONSL ZBTB24 EHD1 C5orf15 NAPB SAMSN1 RSU1 ACADS MYNN PPP6R1 SIGIRR KAT6B POP4 GRK5 EEIG2 EXOSC9 TXK TPT1 SLC38A9 CPPED1 RGS16 MLXIP LIMK2 ARHGAP25 CAPG AOPEP F11R PMS2 PPT1 FGR SLC38A7 DNAJC11 TRAPPC11 XRCC5 HBEGF RSPRY1 CHMP1A CHORDC1 EHD3 RASGEF1B PCYT1A BLOC1S5 ANAPC1 POFUT1 BDP1 GFI1 WDR77 URM1 AARS1 MED21 TNFSF8 ATP6V0D1 HADH IRAK4 GM2A SLC25A24 DCAF7 CD180 PRDM2 PGAM2 GZMK NECAP1 GLT8D1 ZER1 IL10RA SART3 UBE2L6 MAN1A1 PCM1 GRAMD4 LGALS8 CARD11 MTX3 CLIP1 MRPL44 LIN37 AP5Z1 OAS2 TERF1 PIP5K1B GPNMB PCED1B TRMT13 COPS7B NSF SRGN ARL10 TUBB6 SMARCC2 ACSL1 INIP CEP104 MAP3K5 ANAPC13 DGKZ VSTM4 DCTN5 PI4K2B SATB1 ST6GALNAC4 AKAP11 SMUG1 NUP155 RSF1 SFT2D1 ARSB UFL1 PPAN WASHC1 ZNF644 RAB43 PFKFB4 LIMD1 SHKBP1 SLC44A1 HYCC1 ATG9B RNF145 ATG12 PIGF CDC73 UPF2 NSUN2 RAD52 COX6A2 CASS4 RBM47 KLHDC4 SLC25A36 HUS1 HMGCR RPRD2 P4HA1 SORBS3 CNP TRPV2 COPS8 CSTB ZNF322 FHIP2B HLA-DOB YWHAB ARHGAP35 TNFRSF1B G3BP2 MTPAP CD3E MAP4K4 SMARCAD1 SLC36A4 TOE1 EOGT AKR1B1 NKTR RNF6 SREK1IP1 TMEM126A C1orf174 SCAF8 DNAAF10 COG5 TMEM151B SOX13 PFKL
Column: Table5.XLSX-C_vs_LD-Table_S5c_Results_of_gene-wise_analysis_of_cd-ASE_depending_on_LPS_DEX
Caption: Click here for additional data file

Paper: PMC10061014 (part 4 of 4)
